Paper: PMC13168626
Source: Rummagene, which extracts columns of genes from supplementary tables. Genes are given as human symbols even where the study used another organism, and not in the table's order.

Column: 41598_2026_45080_MOESM4_ESM.xlsx-GSE14323-WCGNA-ABAT
Genes (1226): PSMB10, CORO1A, CYBA, GATA6, DUSP4, IGFBP3, COPG1, ARMCX2, LPA, TCF21, LUM, ENAH, VSIG4, KHK, ZIC1, PRRG4, LRRC2, PTPN3, TMED5, ADAMTS1, KHDC4, ABCA6, SLC26A2, IL13RA2, PC, CYP26A1, TMCC1, ITGA4, DDX60, NIBAN1, SINHCAF, NREP, TLR3, TGM5, HSD17B6, PPIB, ISOC2, SLC12A2, ENDOD1, TCF4, C1orf115, ITIH1, SH3YL1, STAT4, SOX4, GPR183, LGALS3, SMCHD1, HSPA1A, FMOD, ENPP2, DHCR7, HLA-DMA, CCL18, AOC3, ABLIM3, HLA-DPA1, FCGR3A, CCL21, NSDHL, CYP2C19, CLIC2, IL10RA, FBN1, PROCR, ASPN, GNE, ADRA2A, ST3GAL1, EFHC1, MLEC, GALK1, LHFPL6, CD93, ITM2A, SOCS2, MSMO1, FZD7, DNAJC12, C1QA, JAG1, CAVIN2, MT3, CAMK2N1, SPINT2, HLA-DMB, ISG20, MT1M, PCMTD2, FDPS, BCL3, MITF, RFX2, PTGDS, PALLD, TNFSF13, CXCL10, C9, PAIP2B, AKR1C4, FZD6, EHD3, ALDH4A1, ATP6V0E2, TTPA, CDKN1B, CH25H, RGS5, RPN1, PDGFRB, GUCY1A1, SWAP70, HSPA2, CCL20, PIR, SIRT1, HLA-F, GBP1, CSF1R, RSBN1, S100A10, ANXA4, CRP, C11orf71, GCH1, IL1RAP, TGFBI, MYH4, HIBCH, MCM6, TMEM97, DKK3, SS18L1, BTN3A2, PROM1, PDK4, CFHR4, PGM1, STT3A, SLC38A1, ZNF266, SFXN1, PLGLB1, RNASE6, COL6A3, AOX1, LIF, TRAF5, CSGALNACT1, PECAM1, CHST15, HK1, MAP4K3, NR1D2, CCDC69, SOCS5, SLC38A4, SMURF2, TRAT1, ETFDH, IMPA2, PNISR, KLF2, TMEM100, SLC27A2, MRC1, CLEC7A, CCL19, TOM1L1, TPM2, DUSP1, ENDOG, HAUS3, PROX1, SLC38A6, CCL16, IL7R, GPNMB, CENPU, DPYSL2, MOCOS, KLHL2, PAM, KLRB1, LBH, NINJ2, ITK, ANXA10, KLF5, MYL9, SH3BP5, GMNN, RND3, MCUB, H6PD, PLA2G5, STXBP1, COL5A1, ANXA3, KCTD12, FCN3, HOPX, SLC5A5, SLC31A1, ACP5, COL1A2, FCN2, HSPB8, ACADSB, RIN2, CSF2RB, MTFR1, ANK3, EMP3, GSAP, KLRC4-KLRK1, CDC42EP3, ACSM5, SLC30A1, UBA5, MYOF, EGR3, CPPED1, ADAMTSL2, THBS1, DECR2, ENTR1, PPP1R1A, SRD5A2, SLC25A36, MLF1, SLC1A2, FXN, NFASC, BTG2, MX1, DDHD2, SGK2, IL32, COL4A2, PPWD1, LRP5, CCR1, HACD3, ADGRG2, CTSC, POLD2, CCN2, MXRA5, EZR, PIM1, FHL1, PIK3C2G, EDNRB, ITGBL1, CELF2, GPM6A, C14orf132, COL16A1, ARID5B, INHBB, ANKRD36, PDGFC, RSAD2, COL4A1, MYLK, SPARCL1, NFIC, RNF111, ALOX5AP, LY96, CRYZL1, LGALS4, SEC61A2, LIPA, ABCG1, FAIM, PELI2, TPST2, SLC43A3, TLR4, CXCL11, JMJD1C, LAMC3, CYP4F3, PCYT2, ST3GAL5, ARAP2, NEDD9, HERC5, CD27, MX2, GPHN, RAC2, IFI44L, GPR171, IFIT2, OFD1, PRB1, PFKFB3, S100A6, CBS, ACKR3, PRG4, FAM13B, ABCB4, MT1G, AKAP12, ACAT1, MTCH2, ADPRM, FAP, VEGFC, MEAF6, RAI2, ARHGEF6, CSTA, BTN3A3, REV1, C2orf72, PTPRE, AKR1C3, CDHR2, YIPF1, KIF1B, SLC17A4, BICC1, RABEPK, MAPRE1, ACE2, TFB2M, ANXA1, SERINC5, BATF, LIPG, IGFLR1, CCL2, UPB1, CES1, PDE1A, DDIT4, AEBP1, ST3GAL6, NBEA, CD9, FAM111A, CCNL2, SDC2, TAGLN, VCAM1, SLC4A2, TCIM, CCN1, MBNL3, KRT7, GMPPA, MFAP4, PBX1, SAMSN1, ADGRL4, PLP2, HGFAC, TPSAB1, FXYD6, SLC1A1, WBP2, CXCR4, PLIN1, DHRS4, CALR, APOA4, GPD1, CRISPLD2, ADA2, CD52, PHF11, TSC22D3, TNFAIP8, CD163, MZB1, MOCS2, CLEC2B, CLDN10, HAMP, PELI1, EPB41L2, SERPINA7, FADS2, CEBPA, METTL9, ZCCHC10, PON1, C8G, THSD7A, CDH19, AVPR1B, SLC22A3, PODXL, EMP1, DAAM1, ABHD2, F3, FAT1, NPC2, MT1H, PHGDH, S100PBP, STEAP3, GZMK, POLI, RCAN2, NAT8, LDHB, CDKN1C, ZFP36, ZBTB16, NR4A3, TACSTD2, IFI27, PON3, RBP1, INHBC, CASP1, DCN, ADM, MYC, SEL1L3, CYP1B1, CCDC102B, CITED2, ZNF267, FAS, TIMP1, KLF10, CCL3, F2R, KCNE4, IFI16, AMIGO2, BARD1, ATF3, OAS2, PLXDC2, SLC25A24, F11, KCTD9, EML4, DENND4C, FGGY, IER3, FLNA, SLCO4C1, IGLL5, NOP53, CLSTN1, FGL2, FCER1A, MAOA, MICAL3, CUX2, DCK, DCPH1, FCGR2A, STC1, C4BPB, IGF1, GIMAP6, MYRIP, TPM4, PRKCB, LGR4, MS4A4A, GLDC, LMCD1, HSPE1-MOB4, LACTB2, DEPTOR, SUSD4, TMEM204, SAA2-SAA4, CXCL1, GNG11, MYBL1, SLIT2, PLLP, CCL4, AMMECR1, HPGD, KCNJ15, SLC44A1, RBMS1, EDN1, GJA1, F13A1, HLA-DRB1, SERPINE1, ID4, LPAR6, CISH, PLEKHA5, CHRDL1, FHL2, MAT1A, SFRP5, PGLYRP4, SLC17A2, DNAAF2, FLRT3, OGN, GPX2, TUSC3, SPINT1, MCUR1, JCHAIN, MAP2K1, TIPARP, AQP9, CDHR5, CD37, POMGNT1, RPL17, UNC13B, IQGAP1, DACT1, SLCO2A1, DOLPP1, KRT23, LTBP2, CYP1A2, RIGI, ACACB, MTMR4, OASL, CCNG2, GAS1, TUBA1A, CCN5, CYBRD1, IL6, MOSPD1, FABP4, IFITM1, PARP8, MID1IP1, DOCK2, FXYD2, RUNDC3B, LPL, HLA-B, THEMIS2, ATP1B3, RHOBTB1, CYP4F11, ACSL4, ITGAV, P2RY13, TMPRSS3, SCRN1, VIL1, ETNK2, FAM107A, STON1, MASP2, VWA1, FADS1, GCHFR, RASGRP1, PRKCH, ACVR2B, FBLN5, RGS4, IFI6, IFIT1, LAMB1, IRF8, FOLR2, CCDC68, ANOS1, ASB13, MME, SH3BGRL, ADAMTS5, PAPSS2, PID1, OLFML1, C4A, CYTIP, KDM3A, FSTL3, ARHGDIB, WFDC1, SLC35C1, AKR1B1, CHST4, RAB3IL1, ANXA13, XAF1, CSRNP2, SRPX, FABP5, KLF11, MAFF, FDFT1, UGT2B4, CNNM3, DEPP1, SLC2A3, HLA-DRA, TRIM22, CRIP2, KDM8, TESC, PIK3IP1, LAMP3, LRRC32, TMSB10, IER5, MTCL1, MMP2, IFIT3, SPIN1, IRAK3, SLC16A4, GMFG, SESN1, C1orf56, KCNN2, MYO18A, ZNF331, SLC2A10, KCNK5, CHMP3, GPC3, CLK1, UGDH, CD72, ARGLU1, SNAI2, MS4A6A, ADH1B, TBC1D8B, JADE1, AR, TNFRSF21, FXYD5, ZBED5, FCHSD2, MDH2, TNFAIP3, MAS1, MDK, THBS2, C1QB, TAF1D, ADGRA3, ARG2, HCLS1, SERPINE2, CEP15, CACFD1, NECTIN3, CHST7, TFPI2, BGN, SNRPN, SERPINA10, CPN2, TRPS1, LGALS3BP, CFHR5, GSN, COX7A1, COQ8A, TSPAN8, SIK1, RNF19A, GEM, PMS1, S100A4, SLAMF7, RAB31, CREM, EFEMP1, CPVL, TFR2, MANEA, ATF5, PTPRF, SAC3D1, S100A11, CCND3, CPEB3, MGP, KLF4, FCGR3B, GMPR, CBX1, BMAL1, SOX9, PRKAR2B, TMEM243, PSMB9, IGH, FAH, HTR2B, PPT1, STIMATE, HBA1, TYROBP, CDH11, GYG2, RPGR, MRPL19, MID1, SAA1, ECHDC3, HMBS, TLR1, COL6A2, CLDND1, LCP2, CHSY1, NNT, MINPP1, PLSCR1, CFD, COLEC11, GZMA, AMOTL2, VPS37B, EPB41L3, MTTP, PPDPF, SLA, MLXIPL, MMP7, IFI35, SLC27A5, IDI1, CLIC1, PLA2G7, EHHADH, CCL5, SPINK1, PFKM, CTSS, CCL14, EVI2B, SLC25A13, ZEB2, HLA-DPB1, GALNT7, TRAPPC10, RTN3, BCL2A1, LMO2, ZFPM2, CXCL14, COL5A2, CYP51A1, IL18, RAPGEF5, TPM1, APOF, GABARAPL1, CD2, LY75, DTX4, GPC4, BHLHE41, PDGFD, BMP2, DUSP10, ATP8B4, OXCT1, GYPC, AREG, FUBP3, CXCL8, KCTD3, RCBTB2, THOP1, PRR16, TXNIP, SULT1B1, IL18R1, SPAG16, CLK4, PRDM12, DPP8, PLAGL1, CTSD, DLAT, GSTP1, CKAP2, ADAMDEC1, GAREM1, FAM13A, F2, RAB11FIP1, PLA2G4C, HAO2, MCTP1, PLPP2, PKD2, GPR137B, FNDC4, OLFML3, RNASET2, P4HB, TNKS2, EPHA3, S100A9, SLC66A2, GLUD1, PNMA1, ADAM9, SELENBP1, FRZB, POLE2, NR5A2, NUCB1, CRHBP, SLC19A2, PACSIN3, ZNHIT6, QPRT, PARP12, POLR1D, GOLM1, MT1X, GJD2, CPN1, SRGN, GPR65, USP18, DAB2, RAB25, GABBR1, MT1F, TUBB6, NTS, EMCN, PPP1R15A, PGCKA1, ARHGAP15, LRRC17, NCF2, AKR1C2, SAR1B, SLC39A14, SLC47A1, ADGRG6, HMGCS1, OSMR, RTP4, SQLE, ABCC2, SAMD9, RASSF2, ACSS3, OPLAH, SLC22A1, ALPL, SLFN12, ADK, ELOVL2, ANO1, NAP1L1, ACAT2, BBOX1, ZFC3H1, AGPAT5, AK4, ADCY7, CLEC4M, ID3, IFT57, TBX3, SPTSSA, DDC, TM4SF1, TBC1D9, RHOD, HSD17B7, NUTF2, SOBP, PTGS2, CCL15, HAO1, MOXD1, RAB17, PRODH2, CCNL1, GGH, GLIPR1, CD48, DENND1B, AGL, GIMAP4, JUN, FMO2, IGSF6, MCL1, CARMIL1, TNFRSF12A, IGFBP6, KRT19, C8A, TGM2, FSTL1, ISLR, MTHFD2, EFHD1, GOLGA6L4, ACTA2, SPAG1, NPC1L1, RXRA, SALL1, MTR, DCAF11, ITIH4, NCK2, TPSB2, BEX4, DMTF1, MMACHC, PFKP, SLC30A10, MAP3K8, CRIP1, LIPC, TMSB4X, PTX3, STK39, VTCN1, NR4A2, COL21A1, TNFRSF11B, CRTAM, POLR1B, WBP1L, CYP2C18, EI24, ASAP2, SYP, CD8A, OAS3, C1RL, TGFB1I1, AKR1C1, FOLH1, KIT, EVI2A, LAMA2, FNBP4, PTGER4, AMFR, ATG4A, SPR, CPE, BRCA1, MUC13, DSE, HECA, MAFB, TCERG1, PTPN13, CXCL6, STARD5, BLTP2, ARL4C, SPRY1, NXF1, NR2F2, RAB1B, AHCY, IGK, NID2, SERTAD2, HBB, ABCA5, FOS, TRIB3, GDF15, HLA-DQA1, CLEC1B, SELL, SPARC, PLVAP, MCC, C3AR1, ACADS, CSAD, CD24, CDK2AP2, SLC2A14, ACKR1, RACGAP1, OAS1, CD74, HPR, EMILIN1, ARHGEF3, APOL3, SGCE, LXN, VAMP3, ALDH1L1, ADD3, BST2, IDH2, CDR2, TNFRSF17, PTPRC, RDH16, AQP1, BIRC3, RCOR3, ELOVL6, THBD, APOLD1, CRIM1, IGF2BP2, CHAC1, PXMP2, CERS4, HPN, PDLIM3, SLC1A3, DUSP5, NFKBIA, PPP1R3C, IFNGR1, ARL6IP5, MED17, CD55, RALGDS, PDE4B, ALDH1A3, CD69, VWF, TMEM106B, HSPB1, SLC39A7, ADAMTS9, PLA2G4A, RARRES1, SLC25A6, DBH, PLAC8, KCNJ16, ASAP1, IGFBP7, VNN2, TSC22D1, ITGB2, RWDD2B, SPON1, ANXA2, BHMT2, MMP19, ZNF83, EBP, RSF1, MXRA7, SHMT2, PKMYT1, ANXA8, NR1I2, FCER1G, SLC25A1, CXCL12, ITGB3BP, RHBDF1, GPR88, HMGB2, STMN2, STAT1, TMEM53, ZBTB38, TGIF1, SREBF1, BMP5, RPH3AL, SMAD7, SUSD6, PBLD, ATP7B, PCBD1, FYN, RUFY2, ME1, PDZRN3, CIRBP, VIM, CST7, ABCC4, GABRE, SERPINF2, IGFALS, CDC42SE1, MTHFD2L, IFI44, C1orf54, NACC2, SYT17, CTBS, CTSK, PSAT1, WIPF1, ANPEP, PRSS23, CRYAB, CRAT, C5AR1, TCEAL9, VCAN, EPCAM, PDZK1IP1, PEA15, FOXO3, UNC93A, SULT1E1, EGLN3, UAP1, SPP1, BNIP3L, ISG15, COL15A1, CXCL9, PPP2R3C, ANKRD36B, CDK9, NR1H3, PCOLCE2, FANCC, KHDRBS3, P2RY14, ALDH8A1, RGS2, PLAT, GRINA, CAV1, SERPINB9, ABCG2, GSTM3, RFTN1, BAMBI, CCR7, IFRD1, IFRD2, NDRG1, CEP68, LGALS2, GAMT, CPA3, ROBO1, C1QTNF1, COL3A1, PMP22, GIT1, ARMCX1, PZP, MARCKS, TIMP3, GFPT2, DHCR24, TTPAL, C7, LGALS1, BASP1, MSANTD2, LOXL1, CYP2E1, LMAN1, H1-0, ALDH6A1, HERC6, RGS1, SLITRK3, HLA-DQB1, ASNS, FILIP1L, CYP17A1, GRB14, HMGCR, CD53, ACSM2A, PIBF1, MMRN1, UCP2, HARS1, NPL, SDHAF3, ADIRF, ASGR1, SLCO1B3, KIFBP, HLA-A, ZFP36L2, IGFBP2, UGCG, RUNX3, RGCC, LYZ, WLS, GABRP, MDN1, COASY, DHRS2, TMEM185B, CYP4F2, NDN, PALMD, LAPTM5, LIMA1, MLLT11, BDKRB2, BCHE, C5, FOSB, DPT, NAT2, BACE2
